Paper: PMC13402235
Gene lists read by software from the paper's tables and supplementary files (Rummagene). Names were converted to human gene symbols, whatever the organism studied; row order is not kept.

Column: BPA-9999-e70128-s001.pdf-1-Gene_symbol
Genes (73): RPL3 MAP1A AKR1C3 MAP1B ACTC1 TGFB2 NES RPL4 ADGRE5 FAU ITGB2 PTGFRN MLF2 H4C1 POSTN S100A11 RPL31 TSTD1 TPSB2 NCAM1 S100A6 RPS24 LCP1 RPL35 MEGF10 RPL36AL NCKAP1L H2BC12 RPL34 LMNB1 MAGED2 BID S100A13 SERPINH1 S100A2 SP140L ATP5MC3 LIMS4 EEF1A1 CHRNG LGMN MYH8 TP53I3 DOCK2 TIPE3 TMT1B GSN RPL8 NUCB2 MYH3 ARMCX1 RPL26 COL19A1 RPL5 SCPEP1 PSAP RPL27A MXRA7 S100A4 RPL7A TUBB6 THY1 SH3BP1 ANKRD1 CLIC4 ANXA1 FOLR2 GSTT2 MRI1 DCLK1 FAP RPL37 STMN1

Column: BPA-9999-e70128-s001.pdf-2-RPS6
Genes (65): MYLK2 PYGM PHKG1 PNLIPRP3 PHKB RPL19 CLIC1 RNASET2 RPL13 SVIP NDST2 BDH1 ADSS1 HNMT CXCL14 RPL18 RPS8 MDN1 ATP2B2 ADH1C MYO1D PKP2 RPL21 RRAD GBP2 ABLIM1 PGK2 PFKFB1 STS MYH10 MACROH2A1 NIPSNAP3B PREPL ICMT RPL15 GRN HP1BP3 SERPINB3 LGALS3 MARCKS SEC24D RPL24 PHKA1 RPL32 COTL1 PGM2L1 LDHA AQP4 TUBA1B PGK1 RPL17 ASB14 GANC PMM2 RPL18A STXBP5L GPD1L RRN3 GATD3 ART3 RPS2 AMPD1 ERAP2 SELENOW CSPG4
